Paper: PMC3040073
Source: Rummagene, which extracts columns of genes from supplementary tables. Genes are given as human symbols even where the study used another organism, and not in the table's order.

Column: cin-2011-001.nxml--Feature
Caption: The features extracted from images using the VB.NET code are shown in **Table 1**  Skin cancer images featuresF1F2F3F4F5F6F7F8F9F10F11F12F13F14F15F16F17F18F19F20
Genes (11): ATP5PF, F10, F11, F9, F3, F8, F5, F7, MAMLD1, F2, F12
